Paper: PMC9897585
Gene lists read by software from the paper's tables and supplementary files (Rummagene). Names were converted to human gene symbols, whatever the organism studied; row order is not kept.

Column: pone.0279971.s002.xlsx-List1-Unnamed_1
Caption: survival ages of 90+ and 95+ years as the dependent variable are shown in **S2 Table**  Results of univariate binary logistic regression analysis for cut-off ages at death.(XLSX)  Click here for additional data file
Genes (22): APOC1 APOE ERCC2 FOXO3 GHRHR GHSR IGF1R IGF2R IL6 IRF4 KLF7 LPA MRE11 PAPPA PARK7 PTPN1 SIRT6 TERT TOMM40 TP53 TXNRD1 WRN
